Paper: PMC4332855
Source: Rummagene, which extracts columns of genes from supplementary tables. Genes are given as human symbols even where the study used another organism, and not in the table's order.

Column: v1.xml-Table_1-Gene
Genes (10): CARD9 AIRE DOCK8 IL17F STAT1 IL17RA STAT3 IL12RB1 MBL2 CLEC7A
